Paper: PMC6883077 (part 2 of 10)
Source: Rummagene, which extracts columns of genes from supplementary tables. Genes are given as human symbols even where the study used another organism, and not in the table's order.

Column: 41467_2019_12713_MOESM6_ESM.xlsx-flat_sets_of_top_genes-Unnamed_7
Caption: GE dataset of human DLBCL samples available at time of this analysis with 498 patients**3**  Supplementary Data 3
Genes (1295): A2ML1, A4GALT, AATF, ABCA1, ABCA9, ABCB6, ABCF3, ABCG4, ABI3BP, ACAD10, ACAP1, ACOT8, ACSBG1, ACSM5, ACTA2, ACTL6A, ACTR2, ACTR8, ADAM11, ADAM12, ADAM17, ADAM7, ADAMTS10, ADAMTS5, ADCY2, ADCY4, ADCY7, ADGRD2, ADH7, ADM5, ADORA3, AFF3, AGO3, AGO4, AICDA, AIF1, AIF1L, AIM2, AK8, ALDH6A1, ALG10B, ALG13, ALOX15, AMER1, AMH, ANAPC1, ANGPTL1, ANKRD13D, ANKRD33B, ANKRD44, ANKRD55, ANKS1B, ANOS1, ANTXR1, ANXA8L1, AOAH, APBB1IP, APBB2, APEH, APH1A, APH1B, APLN, APOBEC3C, APOBEC3G, APOC1, APOC2, APOE, APOL4, ARAP1, ARHGAP15, ARHGAP25, ARHGAP33, ARHGAP45, ARHGDIB, ARHGEF1, ARHGEF7, ARID4A, ARL5C, ARPC4, ARPP21, ARSD, ARSG, ARVCF, ASAP1, ASB12, ASB3, ASMT, ATF5, ATM, ATP2A2, ATP2A3, ATP2B2, ATP6V1C1, ATXN10, ATXN2L, ATXN7L1, BACH2, BAG6, BANK1, BAZ2A, BBC3, BBOF1, BBS10, BCL11A, BCL2, BCL6B, BCL7A, BDP1, BEND5, BGN, BIN3, BLK, BLOC1S2, BLTP3B, BMP2K, BMP7, BOLA2, BRWD1, BSCL2, BTF3L4, C11orf58, C14orf93, C19orf25, C1orf162, C1orf87, C20orf144, C22orf42, C3, C3orf38, C3orf62, C3orf80, C5orf63, C6orf15, C6orf52, C9orf78, C9orf85, CA11, CACNA1E, CACNB1, CACNG3, CADM4, CALCR, CALHM6, CAMSAP1, CANX, CAPN14, CAPN15, CASQ1, CATSPERT, CBFB, CBL, CBX5, CCDC122, CCDC13, CCDC134, CCDC141, CCDC15, CCDC150, CCDC167, CCDC177, CCDC183, CCDC196, CCDC60, CCDC62, CCDC71, CCDC80, CCDC85B, CCDC88B, CCDC88C, CCKBR, CCL19, CCNB2, CCNJL, CCR6, CCRL2, CCSAP, CCT6B, CD1A, CD1E, CD2, CD200R1, CD28, CD300LF, CD3G, CD4, CD44, CD5, CD79A, CD84, CD86, CDC42EP4, CDC42SE1, CDH11, CDH24, CDK1, CDK13, CDKN2A, CDKN2C, CELA1, CELF2, CENPA, CENPL, CEP295, CEPT1, CERCAM, CERT1, CFAP107, CFAP161, CFAP45, CFAP96, CGA, CHCHD5, CHCHD6, CHERP, CHI3L1, CHLSN, CHRD, CHTOP, CIAO1, CITED1, CKAP2, CKLF, CLASP2, CLCA2, CLDN19, CLDN6, CLEC16A, CLEC2D, CLEC7A, CLIC2, CLSPN, CMKLR1, CNFN, CNIH2, CNMD, CNOT3, CNOT9, CNP, CNTNAP2, COA1, COL1A1, COL1A2, COL26A1, COL3A1, COLGALT1, COMT, COX19, CPE, CPEB1, CPEB3, CRCT1, CREBRF, CRP, CRTAC1, CRX, CRYGD, CSF1R, CSF2RA, CSH1, CSNK1G2, CSRNP3, CST11, CST4, CSTA, CTLA4, CTSD, CTSS, CX3CR1, CXCL9, CYB561A3, CYB5R5, CYBB, CYBC1, CYFIP2, CYLD, CYP11B2, CYP1B1, CYREN, CYRIB, DAB2, DAPP1, DAXX, DCAF16, DCAF4, DCANP1, DCC, DCLK1, DCLK2, DCLRE1C, DCN, DCX, DEFB124, DENND10, DENND2D, DHX37, DHX57, DIO3, DIS3L2, DLG4, DLL3, DLL4, DMWD, DNAH12, DNAH3, DNAJB8, DNAJC27, DNAJC3, DNAJC4, DNAJC9, DNASE2, DOCK11, DOCK8, DOK2, DOT1L, DRC3, DRC9, DRD2, DRD4, DRICH1, DSC3, DSCAM, DSCAML1, DSG3, DSTYK, DVL2, DXO, DYRK1B, DZANK1, DZIP3, EAF2, EDARADD, EDDM3A, EEF1AKMT2, EEIG1, EEPD1, EGFL7, EGLN2, EHMT1, ELAPOR2, ELAVL3, ELK4, EMB, EMC1, EN1, ENDOV, ENOX2, ENPP2, EOMES, EPG5, EPHA8, EPOP, EPOR, EPS15L1, EPS8L1, ERAP2, ERBB4, ERCC8, ESR1, ESR2, ESYT1, ETS1, ETV7, EVI2A, EVI2B, EVI5L, EXOC3L4, EXOSC2, EXOSC7, EXOSC9, FAABTP, FAM131B, FAM171A2, FAM20B, FAM220A, FANCA, FAP, FARS2, FBLN2, FBN1, FBXL13, FBXO24, FBXO28, FBXO9, FBXW10B, FBXW2, FCGR1A, FCHSD2, FCMR, FCN2, FERRY3, FGFBP1, FLRT2, FMO1, FMO3, FN1, FNDC1, FNDC9, FOLR2, FOXD3, FOXE1, FOXG1, FOXH1, FOXN2, FOXP3, FPR3, FRA10AC1, FRMD6, FRZB, FSCN1, FSTL1, FUT3, FUT7, FUT9, FYB1, FYN, FZD8, G3BP1, GAB1, GABBR1, GAD2, GAPDHS, GATA4, GATC, GDAP1L1, GEMIN2, GEN1, GFM1, GGA1, GGA2, GGN, GGT7, GH1, GIGYF1, GIMAP1, GIMAP2, GIMAP4, GIMAP6, GJA4, GJB5, GLE1, GM2A, GMPPB, GNAL, GNB1L, GOLGA7B, GP1BA, GPATCH11, GPATCH3, GPATCH4, GPC2, GPHB5, GPNMB, GPR135, GPR174, GPR180, GPX8, GREP1, GRIK2, GRIK5, GRIN2A, GRK6, GRM1, GRM5, GRTP1, GRWD1, GSAP, GSG1L, GSK3A, GTF3C4, GTPBP10, GTPBP8, GUCY1A2, GUCY2D, GXYLT2, GZMK, H1-6, HAUS8, HDIP1, HEATR6, HECW2, HELLS, HELQ, HEMGN, HIVEP3, HLA-DOA, HLA-DPA1, HLCS, HMBS, HOPX, HPD, HPS1, HRH4, HS2ST1, HS3ST3A1, HSD17B14, HTR6, HTR7, HTRA2, HTRA4, ICOSLG, IDH3G, IFFO1, IFI16, IFNA7, IFNG, IFT56, IGF2BP1, IGFBP7, IGSF6, IKBKB, IKBKG, IKZF1, IKZF3, IL18, IL21, IL27RA, IL34, IL4, IL4R, IL9R, IMPDH1, INKA2, INPP5K, INSRR, INTS6, IQCH, IQCN, IQSEC2, ISLR, ITGAL, ITGB3, ITPR2, JADE2, JAK3, JAZF1, JMJD4, KATNA1, KCNAB1, KCNAB2, KCNC2, KCNG4, KCNH6, KCNIP2, KCNIP3, KCNJ10, KCNJ5, KCNMB4, KCTD10, KCTD15, KCTD16, KCTD18, KDM5C, KDM6B, KEL, KICS2, KIF19, KIF1A, KIF3A, KIFC3, KIR2DL1, KIRREL3, KLF12, KLHL22, KLK12, KLK3, KLK5, KLK6, KLK7, KLK9, KMO, KMT5B, KMT5C, KPNA4, KRIT1, KRT13, KRT14, KRT4, KRT5, KRT6A, KRT6B, KRT71, KRTAP2-4, KRTAP4-2, KRTAP4-6, KRTAP4-8, KRTAP8-1, KRTCAP2, KRTDAP, L3MBTL1, LAGE3, LAP3, LCE3D, LCK, LCP2, LDAH, LDB1, LDB3, LEF1, LETM2, LGALS8, LGI2, LHB, LHX4, LIMS1, LIN7A, LINS1, LNPEP, LOC730098, LPAR6, LRRC15, LRRC18, LRRC74A, LRRC8A, LRRTM1, LSM10, LSM11, LST1, LTA, LTB4R2, LTBP2, LUC7L2, LUM, LY75, LY96, LYNX1, LYPD3, LZTS1, MAD2L1BP, MAFB, MAGEB4, MAK, MAL, MAN2C1, MAP2K7, MAP3K1, MAP3K3, MAP3K8, MAP3K9, MAP4K1, MAP4K2, MAP6D1, MAPK12, MAPK15, MAPK8IP3, MAPRE3, MAPT, MARK2, MBNL1, MBP, MCM9, MCUB, MED13, MED6, MEI1, MESP1, METAP1D, METTL21A, METTL26, METTL4, MEX3A, MEX3D, MFAP5, MFNG, MGAT4C, MIB2, MIIP, MINDY3, MIOX, MIS18A, MMP17, MMP25, MOB1A, MPEG1, MPG, MPP1, MPV17, MPZL1, MRC2, MREG, MRPL19, MRPL39, MRPL50, MRPS10, MS4A1, MS4A6A, MSTO1, MTBP, MTG2, MTHFD1, MTHFD1L, MTHFSD, MTMR14, MTMR2, MTMR9, MTPAP, MYF5, MYOG, MYPOP, N4BP2L1, NACC1, NADK, NAGLU, NAGPA, NAIF1, NAIP, NAP1L1, NASP, NBPF8, NCOA5, NCR1, NDUFAF3, NDUFAF8, NECAP2, NEMP2, NEU2, NEXMIF, NFAM1, NFATC1, NFATC2, NFATC2IP, NFX1, NFYA, NHLH1, NHLRC2, NIFK, NIP7, NKAIN1, NLGN3, NLN, NME1, NME5, NOL10, NOTCH2, NOTCH3, NOX4, NPAS3, NPFF, NPL, NRK, NSFL1C, NTHL1, NTRK3, NUDT3, NUMBL, NUP210, NUP93, NUTM2A, NXPE3, NXPH4, OAS3, OAZ2, OBP2A, OBP2B, OGFR, OOEP, OR12D2, OR13C4, OR1C1, OR1G1, OR3A3, OR5H1, OR7C2, OSCAR, OSTF1, PACC1, PAK2, PAQR3, PARG, PARP11, PCOLCE, PDCD1, PDCD11, PDCD1LG2, PDCL, PDE12, PDE4A, PDE4DIP, PDE6H, PDLIM2, PELI2, PEX5L, PFDN4, PGD, PGM2, PHF20, PHLDB1, PHLDB3, PHTF2, PIAS3, PIAS4, PIERCE1, PIGL, PIK3CA, PIK3CD, PIK3R2, PIP4K2B, PITPNM1, PITX1, PIWIL1, PKIA, PKN1, PKP1, PLA2G2D, PLA2G6, PLA2G7, PLBD2, PLCD1, PLCXD2, PLEK, PLEKHG5, PLIN2, PLXNA1, PLXNC1, PLXND1, PML, PMS1, POLR1H, POLR2B, POLR3B, POM121L12, POP5, POU2F2, POU3F1, POU6F1, PPAN, PPARD, PPFIA3, PPHLN1, PPM1K, PPM1N, PPP1R16B, PPP1R18, PPP1R2C, PPP2R5E, PPP3CC, PPP6R2, PPT1, PPT2, PRDM15, PRKACB, PRKAG2, PRKCG, PRKCH, PRKCQ, PRMT2, PRMT6, PROC, PRPF8, PRPS1L1, PRR12, PRRC2B, PRRX1, PRRX2, PSAP, PSD2, PSMC2, PSPC1, PTAFR, PTGDS, PTK7, PTPN11, PTPN22, PTPRA, PTPRC, PTPRE, PTRH1, PVR, PWWP2B, PXK, QRICH2, QRSL1, QTRT2, R3HDM1, RAB29, RAB35, RAB42, RAB4B, RABEPK, RABGEF1, RABIF, RAC2, RAD51, RAD54B, RANBP17, RANBP3, RASAL3, RASGRF1, RASGRP2, RASSF2, RASSF4, RASSF5, RB1, RBCK1, RBM12B, RBM4, RBM48, RBM5, RBMS1, RC3H2, RCSD1, RDH13, RFC5, RFXAP, RGS10, RGS16, RGS17, RGS19, RGS6, RHAG, RHBDD3, RHEBL1, RHEX, RHOA, RHOXF1, RIMKLB, RIOK2, RIPOR2, RIT1, RMDN1, RNASE6, RNASEH2B, RNASEH2C, RND2, RNF130, RNF144B, RNF17, RNF26, RNFT2, ROBO4, RPL10, RPL10L, RPL13, RPL13A, RPL37A, RPL38, RPL7, RPS15A, RPS2, RPS27A, RPS29, RPS6KL1, RRP12, RRP7A, RRP8, RSBN1L, RUFY3, RUNX2, RXRB, S100A2, S100B, S1PR1, S1PR4, S1PR5, SACK1A, SACK1C, SACS, SAE1, SAP30L, SARDH, SAXO6, SBSN, SCAF4, SCAI, SCAPER, SCARA3, SCEL, SCPEP1, SCRN2, SCUBE3, SEC24B, SELENOH, SELL, SEMA4F, SENP3, SERGEF, SERPINB10, SERPINB13, SERPINB3, SERPINF1, SESN3, SETD1A, SFRP2, SFRP4, SGTB, SHOC1, SHPRH, SHROOM1, SIGLEC10, SIGLEC7, SIGLEC8, SIM2, SIRT2, SIVA1, SKIC8, SLAMF6, SLAMF8, SLC12A1, SLC12A9, SLC13A5, SLC14A2, SLC17A7, SLC19A1, SLC1A3, SLC22A31, SLC24A2, SLC27A1, SLC29A3, SLC35G2, SLC38A6, SLC39A3, SLC39A8, SLC44A2, SLC45A4, SLC48A1, SLC4A5, SLC60A1, SLC6A2, SLC6A5, SLC9A7, SLC9A9, SLF2, SLTM, SMG9, SMIM11, SMIM7, SMOX, SMPD1, SMUG1, SNAPC2, SNX10, SNX13, SOS1, SOX1, SOX15, SP110, SP4, SPAM1, SPARC, SPATA1, SPATA17, SPATS2, SPDYE2, SPIC, SPIN2A, SPINK5, SPMIP9, SPRR1A, SPRR1B, SPRR2B, SPRR3, SPTBN4, SRGAP2, SRRM4, SRSF8, SSC4D, ST3GAL3, ST3GAL5, ST8SIA4, STARD10, STIMATE, STK10, STK38, STK4, STPG2, STRA6, STRADA, SUGCT, SULT1A3, SUSD2, SYNDIG1L, SYNPO, SYT12, SYT16, SZRD1, TAB1, TACR1, TAF1B, TAF9, TAGAP, TAOK2, TAS2R14, TASOR, TBC1D5, TBC1D9B, TBCD, TBX19, TCF4, TCP10L, TCTN1, TDP1, TECPR1, TENT2, TESPA1, TET1, TEX11, TFAP4, TFEC, TGIF2, TGM3, THAP6, THEM4, THOP1, TIAM1, TIFAB, TIGIT, TIMM17B, TIMM21, TIMM22, TIMP3, TINAG, TLE6, TLR1, TLR4, TMA16, TMC6, TMED8, TMEM119, TMEM129, TMEM132B, TMEM132C, TMEM144, TMEM151A, TMEM163, TMEM218, TMEM255A, TMEM267, TMEM43, TMEM86A, TMPRSS11B, TMPRSS11D, TMPRSS11E, TMX3, TNFAIP2, TNFRSF10A, TNFSF13, TNFSF13B, TNFSF8, TNKS2, TNPO3, TNRC6C, TNS3, TP63, TPD52L3, TRADD, TRAF3, TRAF3IP3, TRAF5, TRAIP, TRAPPC10, TRERF1, TREX1, TRIM13, TRIM62, TRMT10A, TRMT2A, TRMT61A, TRPM7, TRPV2, TRRAP, TSC22D4, TSEN54, TSHB, TSHZ2, TSLIG3A, TSPAN10, TSPAN3, TSPAN32, TTC39A, TTC9C, TTL, TTLL9, TTN, TUBB1, TUT4, TXNL4A, TYRO3, UBA6, UBALD1, UBE2D4, UBE2E2, UBE2F, UBE2J2, UBLCP1, UBOX5, UBTF, UCP2, ULK4, UNC93B1, UPK2, UQCC1, UQCC5, UQCR10, URB1, USP15, USP16, USP24, USP51, UST, UTP6, VASP, VAV2, VCAN, VCL, VCX2, VGLL3, VPS11, VPS13B, VPS37A, VPS50, VPS8, VSNL1, VSTM2A, VSX1, WAS, WASHC4, WBP11, WDR31, WDR37, WDR93, WFDC5, WIPF1, WIPF3, WNT9A, XAGE1B, XPNPEP3, XPO5, XRRA1, YBEY, YIPF4, YLPM1, YME1L1, YTHDF3, ZAN, ZAP70, ZBED11, ZBTB33, ZBTB45, ZC3H8, ZCCHC3, ZDHHC18, ZDHHC22, ZDHHC4, ZDHHC8, ZFAND4, ZFHX2, ZFP90, ZFPM1, ZFYVE26, ZFYVE28, ZIM3, ZMIZ2, ZMYM6, ZNF101, ZNF138, ZNF19, ZNF248, ZNF267, ZNF287, ZNF292, ZNF32, ZNF335, ZNF341, ZNF346, ZNF354A, ZNF382, ZNF384, ZNF385C, ZNF428, ZNF436, ZNF468, ZNF473, ZNF480, ZNF527, ZNF550, ZNF556, ZNF567, ZNF587, ZNF589, ZNF605, ZNF638, ZNF646, ZNF668, ZNF675, ZNF689, ZNF710, ZNF749, ZNF771, ZNF780B, ZNF80, ZNF805, ZNF83, ZNF84, ZNF85, ZSCAN30, ZXDA

Column: 41467_2019_12713_MOESM6_ESM.xlsx-flat_sets_of_top_genes-Unnamed_8
Caption: GE dataset of human DLBCL samples available at time of this analysis with 498 patients**3**  Supplementary Data 3
Genes (7): DDX3Y, EIF1AY, KDM5D, RPS4Y1, USP9Y, UTY, ZFY

Column: 41467_2019_12713_MOESM6_ESM.xlsx-flat_sets_of_top_genes-Unnamed_9
Caption: GE dataset of human DLBCL samples available at time of this analysis with 498 patients**3**  Supplementary Data 3
Genes (501): ACAP2, ACLY, ACP1, ACTB, ADISSP, AFF4, AGAP4, AGAP9, AK3, AKAP1, AKAP9, AKIP1, AKT1, ALPP, AMMECR1, ANAPC1, ANKIB1, ANKLE1, ANKLE2, ANKRD10, ANKRD17, ANP32B, AP3B1, APLP2, ARF1, ARHGAP1, ARHGAP30, ARHGDIA, ARHGDIB, ARID1B, ARL6IP1, ARMC10, ARPC2, ASXL2, ATAD2B, ATG2A, ATG2B, ATM, ATP2A3, ATP5MF, ATP6V0D1, BCL2L1, BCLAF1, BDP1, BLCAP, BLOC1S6, BPTF, BRAP, BRD2, BRD7, BUB3, C1QBP, CAB39, CALM1, CASKIN1, CASP1, CBFB, CBR4, CBX5, CCDC117, CCDC22, CCN1, CCNC, CCNL1, CD53, CDK12, CDK6, CDK9, CDYL, CFL1, CFLAR, CHD4, CHD9, CHMP1B, CHMP5, CLCC1, CLCN7, CLN6, CLTA, CNBP, CNOT1, CNOT7, CNPY3, COL6A1, COPA, COX15, CPSF1, CPSF2, CREBZF, CSNK1A1, CSTB, CTBP1, CTNNB1, CUL4A, CUL4B, CWC27, CWF19L1, CXCR4, DCUN1D1, DDX17, DDX24, DDX27, DDX49, DERL1, DGCR8, DHRS7, DHX15, DHX9, DIABLO, DKC1, DLGAP4, DNAJB11, DNM2, DUT, DYNLRB1, ECPAS, EEF1A1, EEF1B2, EEF1D, EEF1G, EFCAB14, EHMT1, EID1, EIF3A, EIF4A1, EIF4B, EIF4EBP2, EIF4G1, EIF5, EIF5A, ELK4, EML4, ENO1, ENSA, ENY2, EP400, ERH, ERMP1, ETF1, EWSR1, FAM76B, FBLN1, FEM1A, FGD2, FIP1L1, FNDC9, FRMD4A, FUBP1, FUS, FXR1, GAPDH, GARIN4, GDI2, GK, GLOD4, GLYR1, GMIP, GNA13, GNAS, GNG2, GNL3, GNL3L, GOLGA3, GOLIM4, GON4L, GPRC5B, GRK5, GRSF1, GSK3B, GTF2I, GTPBP4, GYPC, H2BC12L, H2BC5, H3-3A, H4C11, H4C9, HADHA, HEATR5B, HECTD1, HELZ, HERPUD1, HERPUD2, HINT3, HLA-E, HMGN1, HNRNPA2B1, HNRNPC, HNRNPD, HNRNPDL, HNRNPH3, HNRNPK, HNRNPM, HNRNPR, HNRNPU, HP1BP3, HRAS, HSP90AB1, HSPD1, HUWE1, IER2, IFNAR2, IGBP1, IGF2R, IKZF1, ILF3, INSIG2, INTS11, IVNS1ABP, IWS1, JAK3, KANSL1, KARS1, KMT2A, KMT2C, KMT5A, KPNB1, KRT8, LAMB1, LARP4B, LARP7, LEO1, LTAP1, LUC7L, MACROH2A1, MAGT1, MAPK1, MARCKS, MATR3, MAX, MBD1, MBD4, MBNL1, MCL1, MCM8, MCRIP1, MDFIC, MEAF6, MED1, MED13L, MED30, MFSD12, MKLN1, MORF4L1, MPZ, MRPS10, MRPS15, MTCL2, MTRF1L, MTSS2, MYSM1, NABP1, NACA, NBPF1, NCF4, NCOA3, NDRG3, NDUFA10, NEDD8, NF2, NFATC2IP, NFYA, NFYB, NIF3L1, NIN, NIPA1, NIPSNAP3B, NKTR, NMI, NOAZFP, NONO, NPDC1, NPM1, NRDE2, NUCKS1, NUDT21, NUDT3, NUMB, NUP50, OAT, OGA, ORC2, OXR1, PABPN1, PAICS, PALM2AKAP2, PANK2, PAPOLA, PCM1, PCMTD1, PCNT, PDHA1, PDPN, PDPR, PEBP1, PEF1, PEX13, PGAM5, PHIP, PHLDB1, PLEKHA2, PLEKHA3, PNN, POLR2A, POLR2J2, POMK, PPIA, PPIG, PPM1G, PRKAR1A, PRMT2, PRPF3, PRPF40A, PRPS1, PRRC2C, PSD4, PSMB4, PSMD1, PTMA, PTPN11, PURB, PWP2, PYCR2, R3HCC1L, RAB22A, RAB2A, RAB3IP, RAB6A, RABEP1, RABGAP1, RAD21, RAPGEF6, RARA, RBBP4, RBBP6, RBM15, RBM22, RBM25, RBM3, RBM33, RBM34, RBM4B, RC3H1, RFX5, RNASEK, RPA1, RPAIN, RPL10A, RPL11, RPL13A, RPL18, RPL36AL, RPLP2, RPRD1A, RPS20, RPS3, RPS5, RPS6, RPS6KC1, RREB1, RSL24D1, SCAF11, SCLT1, SDAD1, SDHC, SEC62, SET, SF1, SFPQ, SKIL, SLC16A1, SLC16A7, SLC25A3, SLC25A6, SLC35E1, SMAP2, SMARCA4, SMARCC2, SMARCE1, SMC1A, SMC3, SMIM11, SNRNP48, SNRPA, SNRPA1, SNRPD1, SNRPD2, SNRPD3, SNRPN, SNX13, SNX3, SRPK1, SRPRB, SRRM2, SRRT, SRSF1, SRSF2, SRSF3, SRSF4, SRSF5, SS18, SSB, SSBP1, SSR1, SSRP1, ST6GAL1, STAG2, STAT6, STK17B, STK4, STRN, STX17, SUMO2, SYMPK, TAB3, TAF4, TAF8, TAOK1, TARDBP, TCF25, TEFM, TFRC, THAP5, THRAP3, TIMM21, TLE4, TLK2, TMCC1, TMED10, TMEM151B, TMEM230, TMPO, TNPO1, TNRC6A, TOP2A, TOR1AIP1, TPM1, TPR, TPT1, TRMT5, TSSK4, TTC27, TUBA1A, TUBA4A, TUBB, TUG1, TULP4, TUT7, TXLNA, U2AF1, U2SURP, UBE2D2, UBE2G2, UBE2H, UBE2J1, UBE2L3, UBTF, UBXN4, UBXN7, UFC1, UHMK1, USE1, UTP18, UTP6, VAMP1, VAMP8, VIM, VPS13D, VRK3, WAC, WASF2, WDR1, WNK1, WRNIP1, WSB1, YBX1, YPEL5, YTHDC1, YTHDC2, YWHAE, YWHAQ, ZBTB11, ZBTB14, ZBTB24, ZC3H11A, ZC3H15, ZCCHC7, ZFAND6, ZFP62, ZHX1, ZMYM6, ZMYND8, ZNF124, ZNF24, ZNF33A, ZNF440, ZNF512, ZNF573, ZNF585A, ZNG1A, ZRANB3

Column: 41467_2019_12713_MOESM6_ESM.xlsx-flat_sets_of_top_genes-Unnamed_10
Caption: GE dataset of human DLBCL samples available at time of this analysis with 498 patients**3**  Supplementary Data 3
Genes (335): ACADM, ACAP1, ACTA1, ADAMTS10, AKT2, ALDH3B1, ANXA7, AP3M1, AP5M1, API5, APOBEC3G, APOC2, APOL2, APRT, ARAP1, ARHGAP33, ARHGEF1, ARHGEF19, ARMCX4, ARNT2, ATF2, ATP2A2, ATXN2L, AZI2, B3GNT8, BAIAP2L2, BBC3, BIN3, BMP7, BRAF, BTAF1, C11orf58, C1GALT1, C6orf47, C9orf78, C9orf85, CAP1, CARD9, CASP8, CCDC125, CCDC90B, CCDC91, CCPG1, CD1E, CD59, CDH23, CDKN2C, CELF3, CFLAR, CHD9, CIMAP1B, CLDN6, CLEC16A, CNP, CNTROB, COL6A1, COMMD8, COX7A2, CPAMD8, CPEB3, CPQ, CRHR1, CRYGD, CTBS, CTF1, CTNNAL1, CYP11B2, DCAF10, DCAF17, DLL4, DUOXA2, DVL2, DYNC1I2, ECHDC1, ECM2, EDA, EGFL7, EIF5, ELAVL3, EMSY, ENDOV, EP300, EPO, EPOP, ESR1, ESYT2, ETV4, ETV7, FAM3A, FARS2, FCF1, FCHO2, FLII, FOXC2, FUBP3, FUT2, FXYD2, GANAB, GCKR, GGN, GIMAP1, GMEB2, GNG10, GOLM2, GPR135, GPSM2, GRIK5, GRK6, GTF2H1, GTSE1, H1-10, HERC4, HGD, HIF1A, HIF3A, HMGN4, HMX1, HPN, HS6ST3, HSD17B10, HSD17B14, HTATIP2, HTR6, IFI27L2, IGFALS, IGFBP7, IL34, INKA2, ITM2B, KARS1, KCNE4, KCTD12, KCTD6, KDM6B, KIF20B, KIR2DL1, KLK12, KRIT1, LAMP2, LARP4, LCP2, LDB1, LMTK1, LNX2, LRCH4, LY75, MAP2K7, MAPK15, MAPKAP1, MATR3, MAZ, MBNL1, MCTS1, MICALL2, MIEF1, MLXIPL, MMP25, MMP28, MMUT, MPLKIP, MRGPRF, MRPL30, MS4A6A, MT-ND3, MT-ND6, MYDGF, MYL10, MYOG, N4BP1, N4BP2L1, NAV1, NCK1, NIN, NOL7, NPL, NQO1, NRBP2, NSD3, NUTM2A, OAZ2, OBSCN, OGFR, OSBP, PDE3B, PDE4D, PDGFB, PDS5A, PEX1, PHLDB3, PIK3CA, PIK3R2, PIMREG, PLA2G4F, PLA2G6, PLEKHB2, PLEKHG5, PLSCR1, PML, PNPLA2, PNPLA8, POLR1D, POLR2B, POU2F2, POU6F1, PPFIA3, PPIE, PPP1CC, PPP1R13L, PPP4R2, PPTC7, PRMT2, PRRC2A, PSMB7, PSPC1, PTAFR, PWWP2B, QKI, QSOX1, RAB11FIP4, RAB4B, RAB7A, RABEP2, RAP2C, RASL10B, RASSF4, RBM4, RBM47, RECQL, RILP, RIN1, RNF111, RNF167, RNF6, RPL18, RPL24, RPL37A, RPL7, RPS6KA4, RSRP1, RSU1, S1PR5, SAP30L, SCARA3, SCP2, SCRN2, SECISBP2, SELENOT, SENP1, SEZ6L2, SH3BGRL, SIRT2, SIX5, SKIL, SKP1, SLC11A1, SLC22A31, SLC39A8, SLC6A2, SMG1, SMPD3, SNAPC2, SNX6, SOX15, SPTAN1, SRCAP, SRGAP2, SRL, SRSF11, SSH3, STAG2, STK36, STX17, STYX, SUCLG2, SUFU, SUN2, TAMALIN, TBC1D9B, TDRP, TENT2, TIGD5, TLCD3B, TM9SF3, TMEM151A, TMEM184C, TMEM254, TMEM63A, TMEM94, TNFRSF12A, TNFSF12, TNFSF13, TNS1, TRAM1, TRIM62, TRPM7, TRPS1, TSC22D4, TSFM, TSHZ2, TSPAN32, UBA3, UBL5, UBLCP1, UBTF, UFL1, URM1, USP4, USP45, VAV2, VPS13A, VPS13B, WDR44, WNT7B, YME1L1, YTHDF3, YY1, ZBTB11, ZBTB45, ZDHHC3, ZEB1, ZFPM1, ZFYVE28, ZMYM6, ZNF12, ZNF207, ZNF227, ZNF260, ZNF335, ZNF446, ZNF556, ZNF585A, ZNF654, ZNF675, ZNF703, ZWILCH

Column: 41467_2019_12713_MOESM6_ESM.xlsx-flat_sets_of_top_genes-Unnamed_11
Caption: GE dataset of human DLBCL samples available at time of this analysis with 498 patients**3**  Supplementary Data 3
Genes (1024): A4GALT, ABCA3, ABCB6, ABCC8, ABHD12, ABHD18, ABHD2, ABLIM2, ABO, ACACB, ACADS, ACAP1, ACAP2, ACOT11, ACP4, ACTL10, ACTR2, ADAM33, ADAMTS10, ADD2, ADGRD2, ADH4, ADISSP, ADORA1, ADRA2C, ADSS1, AGPAT2, AKAP8L, AKR7A2, ALDH1B1, ALDH3B1, ALDH4A1, ALKBH6, ALMS1, ALPK1, AMBRA1, ANAPC16, ANAPC2, ANHX, ANKRD11, ANKRD12, ANKRD17, ANKRD24, AP2A1, AP3B1, AP5Z1, APBB2, APC2, APOA4, APOBEC3F, APOC2, APOE, APOL2, APP, AQP2, ARF1, ARF6, ARFRP1, ARHGAP23, ARHGAP30, ARHGDIB, ARHGEF1, ARHGEF15, ARHGEF40, ARID4A, ARIH1, ARL17A, ARL3, ARL6IP4, ARMC5, ARMH1, ARRDC1, ARRDC2, ARSD, ARVCF, ARX, ASAH1, ASPNAT, ATF6B, ATF7IP, ATMIN, ATN1, ATP2B2, ATP6V0C, ATP6V0E1, ATP6V1C1, AVIL, B2M, B9D2, BAIAP2, BAIAP3, BARHL1, BARX2, BBOF1, BCAP29, BCL6B, BCOR, BGLAP, BIRC7, BKGD, BLOC1S5, BMERB1, BRD4, BRICD5, BRWD3, C10orf67, C14orf180, C20orf202, C2CD4B, C8orf74, CACFD1, CACNA1A, CACNG4, CACNG5, CALD1, CALM1, CALR, CAMKK1, CANX, CAPZB, CARMIL3, CASP2, CASR, CBX5, CC2D1A, CCDC124, CCDC152, CCDC163, CCDC57, CCDC8, CCDC97, CCNQ, CD52, CD79B, CDC5L, CDH15, CDHR5, CDK13, CDKN2C, CDV3, CEBPE, CELF3, CEND1, CEP295, CEP43, CES2, CES3, CFAP70, CGAS, CHD9, CHLSN, CHRNB2, CIRBP, CLCN7, CLDN3, CLEC2L, CLEC7A, CLMB, CLPTM1, CLTA, CLTB, CMAS, CMBL, CNGB1, CNN2, CNPPD1, CNTFR, CNTROB, COA8, COG8, COL11A2, COL1A1, COL26A1, COL7A1, COMMD5, COQ8B, COX5B, CPEB3, CPEB4, CPSF2, CREBZF, CRLF1, CRYGC, CSF3, CSNK1G2, CSRP2, CST6, CT47A11, CTDP1, CTSZ, CTTN, CTU2, CUL4A, CXCR5, CYP1A2, CYP2A6, CYP2D6, CYP2W1, DAB2IP, DACT3, DAP3, DAPK3, DAPP1, DBR1, DBT, DCAF8, DCBLD2, DCLRE1C, DCUN1D1, DDC, DDOST, DDX3X, DDX51, DDX59, DEF6, DGCR6L, DHX30, DHX38, DIP2A, DLGAP4, DNAH3, DNAJC21, DOCK10, DOK1, DOT1L, DPEP3, DPF1, DRG2, DTNB, DTX2, DUOXA2, DUSP16, DUX1, DVL3, E2F1, ECE1, EDA, EEF1D, EEFSEC, EEIG1, EFCAB11, EGR4, EIF2AK2, EIF4B, EIF5A, ELOB, EML4, ENGASE, EPHB4, EPS15L1, ERICH1, ERN2, ERVW-1, ESS2, ETV4, EWSR1, EXD3, EXOG, EXOSC4, EXOSC6, EZH1, F11R, F7, FAAP100, FAAP24, FADS1, FAM161B, FAM234A, FASTK, FAXDC2, FBLL1, FBRS, FBRSL1, FBXO41, FBXO44, FBXW12, FCAR, FCHO1, FGF17, FGF18, FGF6, FGFR1, FHAD1, FIP1L1, FKBP1A, FLOT1, FLYWCH2, FNBP1, FOSL2, FOXK1, FOXN4, FOXP3, FOXRED2, FSCN1, FSD1, FSTL4, FTL, FUT5, FUT7, FZR1, G3BP1, GAA, GABARAPL2, GAL3ST2, GALNT9, GALR2, GAMT, GARIN4, GFER, GGA1, GGN, GGT1, GIT1, GJA8, GLI4, GLRX3, GLS, GNA11, GNAS, GNL1, GOLGA2, GOLGA8A, GOPC, GP1BB, GPAA1, GPR153, GPR157, GPR20, GRID1, GRIK4, GRK6, GRM4, GSPT1, GTF2H3, GTPBP2, GTPBP3, GTSE1, GTSF1L, GUSB, HACD1, HAGHL, HAP1, HAUS2, HCFC1, HCN2, HDLBP, HELZ2, HEXD, HFE, HID1, HIF3A, HIPK4, HLA-DOA, HLA-DRB1, HLA-E, HLA-G, HM13, HNF4A, HNRNPA3, HNRNPM, HOXA10, HOXD9, HS3ST1, IBSP, ICOSLG, IGF1, IGHMBP2, IKZF1, IL13RA1, IL2RG, IL34, IL9R, ILRUN, INSR, INTS11, INTS4, INTS9, ISY1, ISYNA1, ITCH, ITGA11, ITGB1, JMJD8, JPH2, JRK, JSRP1, JUND, KANK2, KAZALD1, KCNJ5, KCNQ1, KCNQ4, KCNT1, KCP, KCTD10, KCTD13, KCTD17, KCTD18, KDELR1, KDM2A, KIAA0408, KIAA1614, KIF12, KIF1C, KIF22, KIF3C, KIF5C, KIFC2, KIR3DL1, KLF6, KLHL1, KLHL24, KLHL35, KLK4, KLK9, KLRD1, KMT2E, KPNB1, KRI1, L3MBTL1, LAMA4, LAMP1, LDB3, LENG1, LENG8, LETM1, LFNG, LGR4, LHX4, LIMS2, LINGO3, LKAAEAR1, LLGL1, LMNA, LMNTD2, LPAR2, LPCAT3, LRCH4, LRFN4, LRRC27, LRRC40, LRRC45, LRRFIP1, LRTM2, LSM14A, LTBP4, LTBR, LYPLA2, LYRM2, MACF1, MADD, MAGIX, MAMSTR, MAN1B1, MAP1S, MAP2K7, MAP3K10, MAP4, MAPK11, MAPK1IP1L, MAPK8IP1, MAPK8IP3, MAPRE3, MAPT, MARCKS, MAZ, MBLAC1, MBP, MCF2L, MCL1, MCM10, MCM3AP, MDK, MDM2, MDM4, MED13L, MED16, MED26, MED28, MEFV, METRN, MFSD11, MGAT4B, MGST3, MINDY1, MITF, MLLT10, MLXIP, MNT, MORN1, MORN3, MPV17L, MRC2, MRM1, MROH6, MRPL30, MRPL44, MRPL57, MRPS16, MT-ATP6, MT4, MTERF4, MTG1, MTMR9, MXRA8, MYBBP1A, MYCN, MYEOV, MYH14, MYH7B, MYL10, MYL7, MYO19, MYO1C, MZT2B, NACC1, NAGLU, NANS, NAP1L1, NAT16, NAV2, NBPF10, NBPF12, NCAPH2, NCOR2, NDUFB7, NDUFC2, NDUFS8, NEU4, NFAM1, NFASC, NFE2L2, NFKBIB, NHERF4, NHSL1, NIPAL1, NKD1, NKTR, NKX2-1, NKX6-3, NLN, NNAT, NOC2L, NOL12, NOL4L, NOP9, NOTUM, NOVA2, NOXA1, NOXO1, NPEPL1, NPIPB3, NPM2, NPRL3, NR2F1, NR2F2, NRG2, NRP2, NRXN3, NSF, NSUN6, NT5C, NTM, NUCKS1, NUDT3, NUMBL, NUP188, NUP210, NUTM2F, NXNL1, OAZ1, OCIAD1, ONECUT1, ONECUT3, OPA3, OPHN1, OR4D1, OR5L2, OSBPL5, OSBPL7, OSM, OTOP2, OTUD5, PABPN1, PALM3, PAPPA, PARD3, PARD6A, PARP10, PAX2, PAX8, PCDH1, PCLAF, PCSK4, PCSK6, PCSK7, PCSK9, PDCD6, PDCD7, PDE4C, PDLIM7, PDPK1, PDX1, PDXK, PECR, PELP1, PEX16, PGAM2, PGF, PGLS, PHAX, PHF1, PHF3, PHLDA2, PHLDA3, PI16, PICK1, PIGT, PIP4K2B, PKD1, PKN2, PLCB3, PLCD3, PLEC, PLEKHN1, PLIN5, PNMA8B, PNN, PNO1, PNPLA2, PNPLA7, PODNL1, POFUT1, POGZ, POLN, POLR1B, POLR2J, POLR2J2, POM121, POMT2, POU3F2, POU5F1, POU5F1B, PPFIBP1, PPIL2, PPP1R12A, PPP6C, PPP6R1, PRB1, PRDM16, PRDX2, PRICKLE1, PRKAR2A, PRKCSH, PRKD2, PRLH, PRMT2, PROM2, PRR11, PRR12, PRR29, PRRC2C, PSEN1, PSMB2, PSMD4, PTBP1, PTCD1, PTCRA, PTEN, PTGDR2, PTGER1, PTGER3, PTGES2, PTH1R, PTMA, PTP4A2, PTPN2, PTPRC, PTPRCAP, PUM2, PUSL1, PYGO2, QNG1, R3HDM2, RAB11FIP1, RAB2A, RAB40C, RAB4B, RAB6A, RANBP3, RAP1GAP, RARA, RASA3, RASEF, RAX2, RBAK, RBBP5, RBBP6, RBM15, RBM25, RBM33, RBM39, RBM48, RBMS1, RBP5, RBSN, RCN3, RDH13, RECK, RECQL, REXO1, RGP1, RHBG, RHOB, RHOT2, RHOV, RHPN1, RIGI, RIOK3, RIPOR1, RNASEK, RNF126, RNF207, RNF213, ROM1, RPL13, RPL19, RPL23, RPL35A, RPL6, RPL7, RPRD1B, RPRD2, RPS16, RPS19, RPS20, RPS6, RPS6KA2, RRAD, RRP1, RRP1B, RSBN1, RSBN1L, RSRP1, RTKN, RTP3, S100A7A, S1PR5, SACK1G, SAP30L, SARDH, SBNO2, SCAF11, SCD5, SCML2, SCNN1A, SCT, SCYL1, SDS, SELENOW, SEMA3F, SEMA6B, SETD5, SF1, SFPQ, SFTPB, SFTPC, SGCA, SGSM2, SH2D3A, SH3GL3, SHB, SHC3, SHISAL1, SIRT5, SLC11A1, SLC12A4, SLC12A7, SLC16A8, SLC17A9, SLC22A3, SLC22A7, SLC25A16, SLC25A47, SLC26A1, SLC28A1, SLC30A5, SLC35B4, SLC35D4, SLC35E1, SLC37A1, SLC4A11, SLC66A2, SLC6A8, SLC75A1, SLF2, SLFN5, SLURP1, SLX9, SMAD6, SMARCA4, SMARCC1, SMCR8, SMG1, SMG7, SMIM1, SMYD1, SNCA, SNCAIP, SNRNP35, SNW1, SNX1, SNX15, SNX29, SON, SPANXA1, SPATA21, SPDEF, SPDYE1, SPDYE2, SPEG, SPG21, SPG7, SPN, SPRN, SPTBN4, SRRM2, SRSF1, SRSF4, SSBP4, SSTR3, SSTR5, ST14, ST3GAL1, ST3GAL2, STARD10, STIP1, STK10, STMN1, STXBP2, STYX, SUGP2, SULT1A1, SUMF2, SUMO2, SYDE1, TACO1, TAF15, TAMALIN, TARS3, TASL, TAT, TBCD, TBX1, TBX3, TBXA2R, TCAF1, TCF3, TCF7, TCTN2, TEAD2, TEKTL1, TELO2, TENT5A, TEX13A, TFRC, TGIF1, THAP4, THBS2, THRSP, TIMP2, TINAGL1, TIRAP, TJP3, TLCD3B, TLE5, TLK1, TLX2, TM6SF2, TMBIM4, TMED2, TMEM132A, TMEM14C, TMEM151B, TMEM161A, TMEM184A, TMEM204, TMEM212, TMEM222, TMEM37, TMEM50B, TMEM59L, TMEM9, TMF1, TMIGD2, TMSB4X, TMT1A, TNNT3, TNPO1, TNRC18, TNXB, TONSL, TOR3A, TOR4A, TP53TG5, TP73, TPCN1, TPCN2, TPMT, TPP1, TPRN, TRA2A, TRAPPC14, TRAPPC9, TRIM14, TRIM38, TRIM4, TRIM41, TRIM65, TRIOBP, TRMT10B, TRMT112, TRMT61A, TRO, TSC22D4, TSEN54, TSGA10IP, TSPAN16, TSPAN9, TSR1, TTC17, TTC38, TTYH2, TUBGCP6, TUT1, TUT7, TWF2, TXN2, U2AF2, UACA, UBE2E1, UBE2H, UBE3A, UBL4A, UBLCP1, UBQLN4, UBXN2A, UCK1, UFM1, UNC13D, UNC45A, UNC5B, USF2, USP22, USP28, USP34, USP6, UTS2R, VAMP2, VAX2, VEZT, VPS13D, VPS33A, VPS39, VWA1, WAS, WDPCP, WDR31, WDR90, WHR1, WIZ, WNK2, WNT5B, WTAP, XAB2, XAGE1B, XRCC2, YJU2B, YLPM1, YTHDC1, YWHAB, ZBTB17, ZBTB7A, ZC3H7B, ZC3HAV1, ZCRB1, ZCWPW1, ZDHHC14, ZEB2, ZER1, ZFP36L1, ZFP36L2, ZFP42, ZGPAT, ZKSCAN5, ZMIZ2, ZMYND8, ZNF135, ZNF160, ZNF253, ZNF277, ZNF286A, ZNF44, ZNF445, ZNF490, ZNF506, ZNF528, ZNF552, ZNF554, ZNF587, ZNF587B, ZNF611, ZNF652, ZNF701, ZNF721, ZNF747, ZNF75A, ZNF777, ZNF808, ZNF816, ZNF835, ZNF843, ZNF865, ZNF875

Column: 41467_2019_12713_MOESM6_ESM.xlsx-flat_sets_of_top_genes-Unnamed_12
Caption: GE dataset of human DLBCL samples available at time of this analysis with 498 patients**3**  Supplementary Data 3
Genes (382): ACAP2, ACBD5, ACOX1, ACYP1, ADAM9, ADH5, ADO, ADSL, AGGF1, AIMP1, AKNA, ANKRD17, ARG2, ARID1A, ARID2, ARIH2, ARL5B, ARPP19, ASB7, ASNSD1, ATE1, ATP5F1B, ATP5PF, ATP6V1A, AZIN1, B4GALT5, BCAP29, BLOC1S6, BLTP3A, C1D, C1QBP, C5orf22, C5orf34, CALM1, CAPZA2, CASP1, CASP8, CCDC34, CCDC93, CCNB1, CCNT2, CCNY, CCNYL1, CDC42SE2, CDCA2, CDK1, CENPE, CENPQ, CEP350, CHMP5, CLIC1, CLNS1A, CLTC, CMTR2, CNEP1R1, CNIH1, CNPY2, COIL, COPB1, COPS4, COX11, COX6B1, COX7C, CREBL2, CRIPT, CSE1L, CSGALNACT2, CSNK1A1, CSNK1G3, CTDSPL2, CUL5, CUTC, CYP51A1, DCAF13, DCAF17, DCUN1D1, DDHD2, DDX10, DDX21, DENND1B, DERA, DERL1, DESI1, DLAT, DLGAP5, DMAC2L, DNAJC2, DNAJC8, DNM1L, DNTTIP2, DPH6, DPM1, DPY19L3, DPYD, DR1, EID1, EIF1B, EIF3K, EIF4A3, ELF2, ELMO2, ELP3, EMC2, EPRS1, ERG28, ERO1A, ESD, EXOC5, FAABTP, FAHD1, FARSB, FBXL3, FBXO28, FBXO9, FKBP15, FTSJ1, GABPA, GALNT2, GEMIN2, GIGYF2, GLRX2, GM2A, GNPAT, GOLGA4, GPALPP1, GPD2, GSKIP, GTF2A2, GTF2H5, HACD3, HAUS6, HIGD1A, HINT3, HMG20A, HNRNPA1, HSPA14, IK, IKBIP, INTS8, IPO7, JTB, KAT2B, KCTD18, KCTD9, KIF21A, KIF3A, KIF5B, KIN, KLHL12, KLHL23, KLHL8, KPNA4, LAMTOR3, LAMTOR5, LARP4, LATS1, LCLAT1, LIAS, LIN7C, LNPK, LYN, LYPLA1, LYRM2, LYSMD3, MAK16, MAN1A1, MAPK6, MCFD2, MCTS1, MED21, MED30, METTL9, MGAT2, MIER1, MIS18A, MIS18BP1, MKKS, MLH1, MOB4, MRPL13, MRPL15, MRPL19, MRPL35, MRPL4, MRPL42, MRPL47, MRPL9, MRPS10, MRPS15, MTDH, MTERF3, MTMR4, N4BP1, NAA35, NAA50, NBN, NCAPG2, NCK1, NDC1, NDC80, NDFIP1, NDUFA2, NDUFA8, NDUFV2, NEK4, NEK7, NIP7, NIPA2, NKAPD1, NKIRAS1, NLN, NMI, NOL11, NOL7, NOP16, NRBF2, NTAN1, NUDCD1, NUP37, NUP54, ORC3, ORC4, PARP2, PARP4, PDCD6, PDS5B, PGGT1B, PGRMC2, PHACTR2, PHF20L1, PIGA, PIN1, PKD2, PLAGL2, PLEKHB2, POC1B, POLR3C, PPA2, PPIL3, PPP2R3C, PPP2R5A, PRDM10, PRDX4, PRIM1, PRIMPOL, PRKDC, PRMT3, PRMT5, PRNP, PROSER1, PRPF40A, PRPF8, PSMA2, PSMC6, PSMD12, PSMD2, PSME2, PSMG1, PURB, QKI, QNG1, QSER1, RAB11A, RAB11FIP2, RAB14, RAB1B, RAD1, RAD54B, RAP1GDS1, RAPGEF2, RB1, RBM17, RBM27, REEP3, REST, REV1, RIOK1, RITA1, RMI1, RNF138, RNF168, RNF38, RNF6, RNF7, RPA1, RPA3, RPL17, RPLP0, RPS21, RSRC1, SAAL1, SARAF, SDE2, SEC24B, SEC24D, SEC61G, SEL1L, SET, SHLD2, SIMC1, SLC25A46, SLC35A5, SLC35F5, SLC43A3, SLC71A1, SLC9A6, SLF1, SMAP1, SMARCA5, SMARCAL1, SNRNP27, SNRPB, SNRPB2, SNTB2, SOCS4, SPAG9, SPAST, SPATA13, SPPL2A, SPTSSA, SRSF1, SRSF4, SSX2IP, STAU1, STXBP3, TADA1, TAF4, TALDO1, TBL1XR1, TDP1, TEX261, THAP6, THUMPD3, TLK1, TMEM128, TMEM185B, TMEM230, TMEM263, TMEM33, TMEM97, TMF1, TNPO1, TOMM20, TRAM1, TRIM59, TRMT61B, TSG101, TTC17, TTC27, TUBD1, TYMS, UBA6, UBE2D3, UBL3, UGCG, URI1, USP1, USP15, USP24, UTP11, UTP18, UTP20, VCAN, VPS26A, VPS35, VTA1, VWA8, WDFY1, XRCC4, XRN1, YIPF3, ZBED11, ZBTB35, ZDHHC20, ZHX1, ZNF277, ZNF410, ZNF567, ZNF638, ZNF639, ZNF700, ZSCAN32
